Paper: PMC6460853
Source: Rummagene, which extracts columns of genes from supplementary tables. Genes are given as human symbols even where the study used another organism, and not in the table's order.

Column: 12862_2019_Article_1409.nxml--Gene_symbol
Caption: branches enriched for the mitochondrial biogenesis gene set (Additional file 1: Table S11) (Table **3**)  Positively selected genes associated with mitochondrial biogenesis identified in a meta-analysis across three evolutionary clades with exceptional short or long lifespansClownfish LCAaMTERF1RARS2MRPL30FASTKD2FASTKD5TFB2MNDUFA9
Genes (7): FASTKD2, FASTKD5, MRPL30, MTERF1, NDUFA9, RARS2, TFB2M
